Paper: PMC3808542 (part 1 of 4)
Source: Rummagene, which extracts columns of genes from supplementary tables. Genes are given as human symbols even where the study used another organism, and not in the table's order.

Column: elife01236s001.xlsx-Clusters_D-Unnamed_1
Caption: and ribosome footprint read density (reads per kilobase million, RPKM) for 5680 well-expressed transcripts (**Figure 1—source data 1**)  Deep sequencing data, translational efficiency, and gene clusters.(A) mRNA-seq and (B) ribosome profiling deep sequencing data with assigned UCSC hg19 identifier, associated UniProt accession number, and gene identifier as defined by kgXref feature in UCSC genome browser. For samples at each time point, we display raw reads that uniquely mapped to canonical transcript as well as mapped reads normalized to total read number and transcript length (reads per kilobase million, RPKM) for comparison across samples. These 5680 tracked transcripts had RPKM ≥1 across all 12 samples (six mRNA-seq, six ribosome footprint). (C) Translational efficiency (TE) for all tracked transcripts as measured by (RPKM of footprint sample/RPKM of mRNA-seq sample) at each time point. Table is ordered by descending TE at 0 hr. The histone genes are artifactually elevated as these mRNA's do not contain poly (A) tails and are therefore under-represented in the mRNA-seq data, as previously noted in Ingolia et al. (2011). (D) List of transcripts included in each Cluster (as in Figure 1C) as uploaded to Ingenuity Pathway Analysis server for analysis (results in Table 1).DOI: http://dx.doi.org/10.7554/eLife.01236.004
Genes (1138): DDX52, DUSP1, XPNPEP3, NAT1, BAG3, YEATS2, ARL8A, EPS15L1, SLC12A7, XPO1, CCDC6, ADPGK, BBIP1, GOSR1, FAM76B, RBM45, NUDT9, IARS1, MBNL2, DLD, SLC41A2, RND3, DOCK10, DNAJB6, MRPL22, SAMD4B, NAP1L1, RNF149, ALG9, AZI2, GNPDA2, CREB1, EARS2, LY96, PRDX1, SCNM1, CCDC82, NIPAL3, TXNDC9, BID, HYPK, YPEL5, TRIB1, VDAC3, DNAJC16, AIFM2, PRDM1, CCT5, COMMD9, FGFR1OP2, FTL, SFSWAP, ZC3H12A, CHST15, LRRC61, SEL1L3, CTU1, CHD8, RWDD1, TIGAR, ERBIN, MNAT1, GNS, MYNN, AKIRIN1, STK17A, ACOX1, SLC1A5, SELENOK, DCAF13, BCL10, HIPK3, ERO1B, DDIT3, POMP, RBM41, DNAJC15, PSMA7, SMARCA2, CRYZ, PSMC5, GPATCH2, HSPH1, CITED2, CEP350, PFDN4, CNIH4, MRPS6, ABCB6, VIRMA, NPRL2, PLOD3, MTCH1, NCOA2, CREM, ARID4B, RMND5B, EIF1AD, JPT1, SEMA4D, SV2C, ZFYVE16, INTS2, C1orf52, CHRNA5, SLC9A8, KBTBD8, KIDINS220, GRAMD2B, MTAP, STX3, MTHFD1L, BRF2, TAF1D, VPS39, XPO7, NFU1, SESN2, BRD7, RDH11, STON2, SERPINB8, HSPE1-MOB4, METTL13, GTF2B, EXOSC1, PHB1, NT5C3A, HSPA9, GOLGA5, STX12, NARS1, UBE2K, ZFP36, ELOVL5, SQOR, CBLL1, KDM4A, CLEC16A, NQO2, SEMA7A, PLEK, PREPL, NSMAF, RAB9A, PTGES3, SDF2, RBBP5, RABGAP1, ING4, TACC1, BST2, ASCC2, POC5, TSLIG2, ASCC1, ZNF281, ZBTB43, PHF20, TRUB1, TMEM255A, ATP10D, WDR37, IWS1, CS, TBK1, RIC1, KMT2C, MEIS1, UBR3, MAMDC2, PLA2G4A, CHMP2B, CLGN, COA6, PSMD1, YTHDF3, ZFAND3, ABCB8, RPRD2, UBC, SLC9A9, ELL2, AIM2, TXN, ATP6V1H, SMG8, VBP1, GFM2, THAP5, KIAA1143, GLRX2, MXD1, NFATC3, PSMD2, CHAC1, PIK3C3, USP38, UBA6, E2F6, ATPAF2, CWF19L2, CLCC1, POLR1F, VPS45, EAF1, SERTAD2, ASAP1, NKRF, MED18, C1GALT1, COXFA4, NPLOC4, MED23, ERI3, CCT7, PPID, ITGB1BP1, RYBP, SPATS2L, ZNF770, SART3, ARCN1, SEC13, POFUT3, TPD52L2, MITD1, SPAG5, ZNF384, MRPL21, CTR9, MCL1, APOOL, RPF2, TRIM26, NSA2, ICOSLG, JOSD1, SNRNP27, TMEM184C, SNX3, TXNRD1, ZMYM4, TM9SF4, SLAIN2, MYO6, NIT2, LYRM2, HSP90AA1, ZSCAN26, HARS1, C8orf76, SEC24B, PHF8, NXT2, PGD, FHIP2A, WAC, FAM107B, MALT1, COX7A2L, CDC26, AP5Z1, IGBP1, CSNK1A1, TOP1, CHORDC1, FAM91A1, UBE2L3, MED28, ZEB1, ZNF576, ALKBH6, SKIC8, RAB21, SLC30A6, MKLN1, PRPF18, GPR75-ASB3, ZNF189, CCPG1, PRNP, ANXA2, ABHD3, SLC25A17, GPN1, TICAM1, WDR26, PIP4K2C, UBE2W, GNAI3, ORC2, MPHOSPH10, RAB14, CD200R1, STAM2, ECPAS, STX6, RTCA, UBXN4, TAF2, MAFG, SMCR8, RHBDD1, IRAG2, LIN54, RIT1, CDC37L1, ZNF277, SEC22B, KCNN3, PPP3R1, MAPRE2, TXNL1, DDIT4, CCT3, RGS1, E2F3, FAM217B, RAB11A, TRIM37, MINPP1, POP1, JAG1, KPNA3, DMXL1, PRR13, EIF1, FIP1L1, GABARAPL1, ZNF503, DAP3, APOL2, RTN3, CKS2, RFX1, MAN1A2, RHOH, LMAN2L, MROH1, ALAS1, APOL6, GTF2A1, MAP2K3, MAPRE3, SPRTN, PSMD3, IFIH1, PEA15, TRIP11, USP34, ATP6V0E1, TNPO1, RALGAPA1, FAF2, PELI1, SNRPB2, ZCCHC17, ZNF148, JUN, ATPSCKMT, BACH1, PHC3, MORF4L2, NAPB, COQ10B, FOCAD, GALNT3, ABCB7, PMAIP1, RAB3B, ARL8B, FUBP1, DOK2, CHMP5, RERE, CALCOCO2, LSG1, ZSCAN25, PSMD6, TMEM167A, SYNRG, NUFIP2, NCSTN, ZBTB38, CGAS, SPINDOC, MORC3, FAM13B, ATP6V1E1, UBE2E2, RUNX3, RPL39, CCT4, MRPS18A, TES, PLEKHB2, ALOX5AP, CSPP1, UBQLN1, SERINC3, NECAP1, PDLIM5, BLOC1S2, DNAJB2, IPO13, BMS1, GPBP1, ATF2, STAM, YIPF4, MDM2, SPPL2A, GPATCH2L, TAF9, WDR7, NIBAN1, SCPEP1, PIAS1, POLR3F, HIBCH, CLIC2, PSMB6, MRPL38, KIAA0232, CPEB4, INTS6, LAMP2, SLMAP, DEDD2, TRIAP1, HSBP1, CYP2R1, OSBPL7, PSMD12, CLCN3, SPHK2, LSM10, DHDDS, DRG1, CAMSAP2, RANBP10, SLC23A2, TMEM126A, MOB1A, HMOX1, WRAP73, CLPTM1, PPHLN1, SEC24A, EDRF1, PDE12, MKRN2, DHX29, CYRIB, CEBPB, GOLPH3L, ANAPC16, GTF2F1, CPD, SLC35F6, NSMCE2, CLK1, ZNF326, ACTR10, UBR4, TUBA1C, TRMT2B, SERPINH1, ATP6AP2, NAP1L2, EPDR1, CLDND1, PSME4, TSC22D2, USP8, SLC35B1, BLTP3A, EIF5, MFAP1, EAF2, ATF7IP, TTI1, ZNF267, EIF2S2, SNRPD3, NFE2L2, RBM12B, VPS50, MSN, GZF1, TRAPPC6B, LNPK, STX16, ATP6V0D1, PSMD8, PPP3CC, POT1, RGS2, PAK2, ZNF215, TM2D2, SSB, POLR2C, TMEM135, ORC3, DESI1, FBXO30, OCIAD1, ZCCHC8, DYNLL1, EIF2B3, ATG5, ELMO1, SMNDC1, BZW1, DNAJC7, PSMA4, API5, INTS7, ARHGEF6, NUTF2, ITFG1, PARD3B, RBM7, DYNLT3, ZFAND1, PRDM4, SUPV3L1, EPC1, TBPL1, DIP2B, PCP4, ETNK1, UBR1, OSBPL9, KCNA3, LRRFIP2, FEM1C, DNAJB11, YLPM1, SLC38A7, ROCK2, CAB39, TALDO1, SLC7A5, CAMLG, ZUP1, ATP2C1, P4HA2, PPME1, UBFD1, ITGB3BP, TSNAX, SDE2, PSMC1, XPOT, CDK5RAP1, CASP8, SKP1, PLBD2, HELB, ZNF654, FERRY3, PCYT1A, IL10RA, HSPA13, RPTOR, ATG4A, FNDC3B, NGRN, EXT2, PACC1, TP53BP2, KIF21A, DNAJC24, HPRT1, ZCCHC10, ALS2, SPATC1L, DCTN4, ARK2N, BFAR, CD68, ATF3, WDR74, COPS8, ATP5F1C, PPP2R1B, METAP2, PPP1R15A, HFM1, ELOVL7, ZFAND2A, GCLM, RINT1, TBC1D23, OGDH, NSUN4, COPA, PUM1, BCAS2, SNRK, TTC4, IL6ST, GGT1, KLHL6, PRPS1, SETD2, PALLD, CNOT6L, DENND4C, GLRX3, PSMA5, SUPT6H, DNAJA1, CIAO2B, TSPYL4, GBF1, FBXO45, UBQLN2, CRBN, PSMC4, VPS26A, POFUT2, PRKACB, LGALS8, DNAJA2, PRKAA1, PSMC2, VTA1, AFG2A, RBM34, DNAJC13, STK38L, SPR, PSMC6, NADK, SPECC1, HSPA4, RAD23B, CDC123, DFFA, PSMB2, DVL3, AFF4, GADD45A, BIRC3, OPA1, KDM2A, NMT1, PTPN11, TMEM97, HIKESHI, RBM4B, CCDC186, CDC42EP3, PKN2, PSMB3, EIF3F, MICU2, PSMA2, PSMD13, HUS1, RBM14, GPCPD1, PPP6C, GBP3, SNX13, G3BP1, BMPR1A, FNDC3A, RHBDD3, FLYWCH1, KLHL21, METTL16, CASP7, VPS13A, ARID5B, TDG, AHSA1, KCTD9, CASP4, ADAM17, KCMF1, UBE4B, FLNA, SUDS3, HYCC2, RAB33B, TRIM38, SPTAN1, SIRAL1, HSPA5, VRK3, NAA25, NUDCD1, SRGN, NCBP1, TMEM167B, CSGALNACT2, CHCHD3, CNOT1, TRIM33, UBE2F, SQSTM1, AGTPBP1, CYB5R1, TRAPPC2, CLASP1, TTC9C, CRY2, IREB2, FAAH2, TFE3, ABI1, PARP14, TPRG1L, NECTIN3, EIF4A2, ME2, YWHAG, WDR53, SIRPA, HIGD1A, PSMD11, PCSK7, ERN1, NOCT, CCT6A, MYG1, RLF, RANBP3, RPS6KC1, NBAS, NDFIP1, TNPO3, ARHGAP18, TMEM68, TRIM68, AFTPH, RTP4, USP47, UBN2, CCDC47, USP15, NOTCH1, REXO2, NFE2L1, SCYL2, CAMK2G, LLPH, CTNNAL1, TNFRSF10A, KLHL12, RPL37, ATP6V1D, CDK14, METTL3, DNAJC3, COPS2, RNF13, IFIT5, TTC1, ZNF7, HMBS, MED1, VPS35L, UCHL1, ARHGEF7, MRPL13, MRPL2, GPT2, PFDN2, WASHC4, SETD5, MACO1, LPXN, TEAD1, FAH, RB1CC1, EYA4, IL17RA, NET1, CASP1, RNF216, NDUFA12, RSBN1L, ZC3H15, RAB3IP, RAB1A, ACAP2, AAGAB, HSPA8, NUDT4, LRIF1, OSER1, GOT1, EP300, OTULIN, SAMD9L, GSR, DGKG, FLAD1, TOMM34, COA1, RASSF3, PHACTR1, CLU, NKIRAS2, SMG1, PSMA1, RGP1, ST13, IRF2, TM2D3, RBM39, DAPK1, NAXD, TSLIG1, LRRC47, TRIM56, TEC, SELENOI, RARS2, TDP2, TAF12, COPS7A, GALNT1, LEO1, SAP18, DCTN2, GGA3, UBE2D3, SNAP23, TMEM154, CDKN1A, USP14, RBM5, PSMD14, CCDC59, CERS6, CHUK, VAPA, CTNNBL1, BCL2L13, LARP4, HSPB1, DAGLB, SLC25A16, MON2, PRKAG1, PPP1R18, ARHGAP31, LIMS1, ACTR1A, FCHO1, TRAF6, SZT2, ACBD3, TRAPPC11, CCNG1, IFT52, KIAA1191, SUSD6, AHCYL2, CACYBP, DNTTIP2, SMIM29, PDHX, PAPSS1, DPM2, HDHD2, ENO2, BRAP, PRRG4, DNAJA3, TMX3, YME1L1, RPL12, UPP1, TAOK1, PLOD1, MED31, ERAP2, DDX27, FOXA1, ACOT13, SRP14, SUGT1, TTC33, POLB, KAT7, PPFIBP2, CISD1, TAX1BP1, ELOVL4, EFCAB14, USP33, EYA1, ABHD4, CDS2, CEP170, STRAP, DCAF7, RTN4, KLHL20, FERMT3, PSMD4, CDC73, MRPL58, SPATA2, TBC1D15, TMEM161B, GADD45B, SCAF11, HSD17B12, PRDM2, CCDC117, MED13, HSPA4L, MRPL18, RUVBL2, PHKA1, HSPD1, DSG2, FBXL14, PDE4B, BIRC6, ZFAND5, MAP3K13, RARS1, HELZ, DNAJC2, TBL1XR1, FBXO7, ZCCHC7, RAB27A, CDC40, EIF3I, ATG7, WDR44, PIK3CG, HAUS3, MIER3, RC3H1, MFN1, JKAMP, ATF6, NCLN, TMOD3, ATP6V0A1, CCNT2, ZKSCAN1, EYA3, EVC2, OGFOD2, PARP4, HIPK1, EIF2S3, SLC38A1, MBD4, HGS, SIKE1, DCUN1D4, PPM1K, AQR, MSANTD4, NIPBL, GLS, HACL1, GABPB1, CNOT4, HSP90AB1, PPP1R12A, CMPK1, STIP1, B4GALNT1, CNNM4, AZIN1, ARL1, PRMT3, RANGAP1, RNF19A, KPNA1, SLAMF7, PSAT1, ME1, RAB18, EXOC2, HOOK3, PRIM2, UFD1, GJA1, WDFY1, TOMM70, ATE1, ATP6V1A, LONP1, HERC1, SAT1, RPAP2, SAMM50, OSBPL3, TSEN15, TMEM62, PHF6, PPP2CB, COPS5, SLC3A2, MAP4K3, TRAPPC8, RAB10, UBB, DYNLL2, TIPRL, DNAJB1, VEZT, SLC71A1, SUPT7L, PSMB7, DNM1L, PARVG, USP5, RNF20, KIF5B, POP4, TOR1AIP2, TBCE, MRPS9, ANAPC10, RNF6, VPS37A, MTX3, PEX6, KCTD20, INTS13, ABCF3, BTBD10, IER5, OXNAD1, KRR1, RPS27, VMP1, ANXA7, TBCA, SDR42E1, PEF1, CTSD, PI4K2A, DYNC1LI1, HARS2, SRXN1, EFCAB7, NCK1, FASTKD1, NSFL1C, DBP, WNK1, PIGU, IDE, NDUFB4, EIF4ENIF1, RPAP3, UBE2D1, BLTP3B, HSP90B1, UQCC1, UBE2B, HTATIP2, PTPN23, FKBP4, CDC50A, BLVRB, AARSD1, URM1, ZNHIT6, SCYL3, TBC1D13, HIF1A, MTG1, ZC3HAV1, HUWE1, ADCY7, AP3M1, RNASEL, CYP26A1, SCFD1, ESF1, TUBA4A, EIF2AK2, CCNC, CLK3, MRPS30, SLC15A4, DUSP2, ZYG11B, TCP1, NAA20, MED15, TNKS, ZMPSTE24, TKT, TMEM33, VWA8, RO60, ORC4, TWF1, CUL1, ZNF106, PSMA6, RALGAPB, TMEM161A, ARPC1A, FAM219A, BOD1L1, CRIPT, TRPV3, FXR1, FCRLA, PNPT1, NR3C1, ZMYND8, ZNF143, BLNK, IFRD1, SOD1, GLRX, SLC17A5, PSMB5, MRPS10, ANKZF1, ARRDC3, ASCC3, DCP1A, TOX4, BSDC1, NKAP

Column: elife01236s001.xlsx-Clusters_D-Unnamed_5
Genes (831): SACK1D, PRKD2, THOC5, MED19, NRDC, FBXW11, PIGQ, TEX9, POLH, FBXO11, PFKFB3, KIF3B, ACADVL, DENND5B, FRYL, RPF1, TPT1, NBEAL2, KMT2A, DNAJC30, RAB5A, ANP32E, SNX27, NDUFAF1, SIRT2, PIK3R3, TMEM131, NFYC, KHDRBS3, GATAD2B, DYNC1H1, ABCD1, ZMAT5, KDM4C, PLOD2, RSRC1, INPP5B, EEF1G, ARHGEF12, WDR83OS, EMC4, HMGN4, IFI27L2, PRDX6, LMBR1, MIDN, MELTF, FDX1, TATDN1, DMAP1, ATP5ME, EIF3J, CNTN1, RHEB, ECI2, NPTN, TNFRSF1A, STAT2, BRWD3, PFDN5, RNGTT, CSRNP2, JOSD2, PLEKHM3, PI4KA, STYXL1, TERF2IP, ASB6, CYSLTR1, COPS3, DIPK2A, CWC22, SCAMP3, ATP5MG, POLR3A, C3orf38, FBXO42, CAPZA1, CLPB, ITSN2, TPBG, OLA1, ATOX1, BLTP1, CNST, TCTA, MTHFD2, DRG2, SRBD1, KMT5A, TMEM69, ZNF830, REX1BD, SACM1L, ELOC, TRAF3, PRKAR2A, ADGRG1, PSMB4, IL23A, PGPEP1, BICD1, ZBTB7B, CRNKL1, IGF2R, CARD8, NUP62, TOX2, PPP6R3, WHRN, NUCB1, RAP1B, MCCC1, NEK1, SKAP2, KLF6, STIM1, MRI1, PURA, FNBP4, MED8, GMCL1, LMTK2, KPNA6, UBE2H, HERC2, PHTF1, RNF121, GRK5, MRPL36, SLC25A44, MYO7A, JMJD1C, RBBP6, RABGEF1, RABL3, PAAF1, CDC37, TREX1, MCPH1, STAT4, MBNL1, TMEM70, BARX2, IDS, GFPT1, SPAG9, GTF2E2, SPRED2, GPATCH8, GSK3B, SLC4A1AP, GBE1, ICAM1, P3H1, TM2D1, GRHPR, SLC30A9, MORF4L1, MAP3K14, SECISBP2L, EVC, MRPL19, RUNX1, CCDC174, MDM4, TRA2A, SLIRP, DHX30, HSDL2, MTRES1, SHOC2, ZNF521, MKNK2, TTC13, PNRC1, ARHGAP25, RREB1, HAPSTR1, SLC7A1, MPRIP, ADM, NOP58, MAP2K5, COG7, POLR3D, IRGQ, UBA52, NEMF, RPL22L1, SDHAF2, KGD4, LRRC41, VEGFA, YTHDC2, LARGE1, XYLT1, SIRT6, NDUFC2-KCTD14, MAGOH, SESN3, CDC23, WARS1, GDI1, ANKRD39, APBA3, INO80B, DYNC1I2, AP1B1, NPC1, ACTR8, GNPDA1, PKNOX1, POLL, ZFC3H1, BORCS8, RAB8A, HNRNPU, NUDT5, MED13L, BBX, TMEM127, ARID2, SRSF5, TMEM87A, REPS1, SLC35A1, TLK1, GFM1, RNF213, SLC48A1, SNRNP40, DHX8, TCF12, SCFD2, DCAF6, EMC2, LMNA, AGO2, ATRNL1, GATB, IDH3B, LYRM4, GYS1, RBMS1, SYF2, ZNF71, HDDC3, RIMOC1, ARFGEF3, ROBO1, PWP1, DOCK9, TSG101, WDR70, YARS1, EXOC5, BCL2, ZSWIM6, BPGM, ARMC7, ATP5MC1, EPB41, CUL2, KLC1, SLC12A6, SERPINE2, RHOB, DPCD, POFUT1, NPEPPS, XPO6, MAP4, EMC1, RPS12, ABCA5, ANKRD17, BMP6, TIA1, EXOC6B, TOM1L2, AGPAT3, COX15, KLC2, SMARCA5, CCNK, MRPL33, SLC30A7, KIAA1217, EXOC4, SPATS2, KIF2A, GRPEL1, MAVS, SPTY2D1, PAPOLA, BRAF, PHACTR4, SCAF8, POR, PDE6D, GAPDH, CRLF3, HNRNPLL, TSPYL1, AAK1, PML, GALM, SCAF4, BIN3, CDKN2AIP, ILRUN, FAM174A, TRMO, CHD2, MSI2, SGK1, BEX5, ELAVL1, MRPS33, BAZ1B, CADPS2, NCOR1, INTS10, RPS20, DNAJC11, MYO5B, ZZEF1, LRRC8A, GPS1, HINT1, THAP1, RANBP2, SLU7, KEAP1, MACIR, LRRK1, PLEKHO2, APOL3, TRIP12, DDX10, BICD2, HTT, SOS1, KLHDC10, EXOC8, GTF3C3, BSCL2, ZC3H3, MAP3K4, GLYR1, CWC15, NCF2, HLA-A, SLC2A1, USP39, FBXL17, AP2B1, TPCN1, EPN1, ATP6V1G1, OSBPL1A, SLC6A6, CRELD1, PHKG2, RAB5C, CNOT2, CDK12, MARK3, CCDC167, RNF115, VPS13C, USP20, GOLIM4, SYNE1, TCEA1, AKIRIN2, TRAFD1, IGHMBP2, VPS13B, SHROOM3, TESK1, KCNAB2, PRRC2C, BABAM2, GTF2H1, TEX14, CBX4, RPS11, TOM1, ASNS, ANKRD28, ANKS1A, ASAP2, TEFM, ZNF142, RNF11, DTNB, MAN2B1, TATDN3, HNRNPM, AKAP9, PSMC3, ZNF451, RHOD, DPYSL2, NUP214, CHPF2, ZNF512, BPTF, KLHL24, NT5C2, ARPIN-AP3S2, JMJD6, NFKBIZ, KIF1B, RELL1, ZNF394, RAB3GAP2, AARS1, RBM27, RBM22, NCOA3, MRPL37, LIMD1, PPP4R2, MAPK6, POLR3C, MACF1, ROCK1, DUSP12, RFFL, METTL14, TOPORS, TMEM65, TRMT1, WASHC5, MRPS35, TRIB3, C1orf216, B3GALNT2, DYM, PDCL, GCLC, DSTN, MRPL30, BLTP2, ATL3, MRPS23, RNLS, DENND6B, MRPL48, JAK3, EXOC1, PGAM5, PNKP, DMAC2, MYO5A, MSH3, SOCS6, P4HA1, BAZ2A, SLC9A1, SNRPG, KAT6A, PICALM, SMAP1, DCP2, ZNF165, TENT4B, CD58, OFD1, CBX6, KLHL11, ABHD5, C9orf78, ATP2B4, RNF146, CCT2, TPGS2, TRAF2, MANBA, MAST2, PTPRD, IQGAP1, UBE2R2, INTS6L, CSNK2A2, BUD23, ANO6, BAHD1, SLC35A2, RBM23, ASXL2, NOSIP, VCF1, PIEZO1, FBXO28, CDKAL1, PLAA, SUGP1, ACSL3, COP1, PCBP1, LATS1, ANKRD13C, SRPK2, WDR24, SLK, CARS1, HMBOX1, NDUFS4, JMY, INO80D, SUFU, MPZL1, MRPS5, EED, STK40, RPL30, AP1G1, USP9X, PTRH2, ATP5MJ, DLG5, MED17, SIK3, PIM3, MRPL9, MTREX, NDRG3, LAP3, PNPLA6, RPL13A, EIPR1, DOLPP1, CAPZA2, VMA12, PSMA3, EXOC7, UBAP2, RAP1GDS1, CEP104, GNG5, TARS1, WBP2, PLPP1, SPAST, RTCB, RPL37A, KDM6A, CEP20, CD70, ZFX, RPL38, RNF111, N4BP2L2, CYFIP1, H2BC12, ISY1-RAB43, EAPP, PPP2R5E, BABAM1, CFLAR, BTF3, ZW10, DNAJC21, MRPL47, RANBP9, ZFR, TBC1D22A, CNOT9, GPR180, TOB2, LIN7C, RIOK2, DHX36, CRLS1, NACC1, IP6K2, NECTIN1, RAPGEF6, ASB7, UBXN7, MRPL52, SLCO3A1, NELFA, NUP188, CHIC2, RAB12, ZHX2, PSPH, LYN, NOL10, PHF5A, SNAPC5, NFYA, SDHB, TMEM38B, CCS, KDM5A, CCDC22, THADA, ARFGEF1, UTP11, KLHL15, FAM120AOS, ABHD17B, RCAN1, SHC1, VTI1A, FAM8A1, UBE2QL1, EIF2B4, ZFYVE27, BTBD9, NIPA1, DLGAP4, APP, RAB8B, H3C4, INTS8, PHKA2, CUL7, CEP250, RAB2A, SDCBP, IFT20, VDAC1, RNF122, PAN2, TP53BP1, DDX49, RGS16, TPP1, TENT2, DOCK4, DHX38, CDK5, ACSL4, MAPK14, TRANK1, ELOF1, RBM6, SH2D2A, UBE2O, AFF1, ARPP19, KLHL7, MRPL1, PDGFB, ELP2, ATXN7L3B, NCOA6, TNIP2, CLASRP, FGD3, ARIH1, DCAF5, LMBRD2, APTX, IPO7, TRAPPC9, CDK13, TNRC6A, ARMH3, FAM32A, THOC2, TMEM128, PAFAH1B1, ATG4B, PSMD5, ATP2A2, SLBP, SLC39A11, SERINC5, MCC, CDC27, PRCC, ASH1L, RNF41, GCC1, PHGDH, KIAA0319L, MEF2C, CLNS1A, PEX3, MRPL50, GOLM1, MEAF6, TUBGCP6, SRGAP2, RNF169, UBA3, DPM1, ACO2, SRA1, MTO1, HIVEP1, TUBGCP5, HDAC8, CDK11B, RPL36A-HNRNPH2, ZNF791, CIRSR, NRF1, SMARCC2, CXCR4, RSRC2, SNRNP48, TRIP4, SLTM, GON4L, L3MBTL4, PNPLA8, CWC27, TRMT112, RAB3GAP1, VPS53, HINT3, PFKM, VCPIP1, LARP1, SGMS1, IRS2, RNF181, ADAM9, CLIC4, MRPS27, PLK2, SBNO2, SNAPC3, GALK2, NXF1, SPTLC2, ABCF2, ZBTB45, TAF7, MRPL10, TRIM4, RPS23, NFKBIA, TBC1D20, TRIM23, TDRKH, PPP1R21, GOLGA3, STARD7, SOAT1, ARL14EP, PIK3CA, ANKH, CHST8, PIP5K1C, RIOK3, PI4KB, ITPRIP, LCP2, FTO, UBR2, CDYL, RPS13, PHKB, FBXW2, NSL1, MRRF, MFSD11, AMBRA1, WAPL, NUP98, VPS11, NDUFV3, ACIN1, KHDRBS1, CLTB, MBOAT7, UBE4A, SNX29, AASS, TOB1, PRR14L, EPG5, ERGIC1, RARA, MIER1, BBS1, RBM17, TAF4B, PITHD1, POLR2A, STX17, FTH1, MPP1, RASA2, ANKRD54, NLRP7, DGLUCY, STXBP3, GGPS1, CYB5B, PCBP2, PSMB1, C15orf40, ARFIP1, COG5, FBXL7, PPP1R15B, MAP2K4, SNX1, RABEPK, PTOV1, ALKBH5, EGLN1, PPP2R5B, FAM117A, IL12RB1, LRBA, LRSAM1, SH3KBP1, HEXIM1, MAPKAP1, RBM47, NFATC2, MED20, MAML2, IDH1, MED26, AGAP1, MKNK1, MAP2K1, TRIO

Column: elife01236s001.xlsx-Clusters_D-Unnamed_9
Genes (801): CCNT1, TTC32, PARK7, CCDC102A, POLR2B, MRPS18C, TAPT1, SF1, ALG8, CASP3, C21orf91, APLP2, FBXO38, RSL1D1, CCNY, RNMT, NDRG1, GOLGA2, ATP5PB, PUM2, SLC38A5, SUCLA2, MKRN1, RRP7A, RABEP1, SLC25A32, KRIT1, ANAPC5, FARSB, VANGL1, NUAK1, MINDY3, TRRAP, FBXO32, BUB3, PIK3R4, CCNL2, MYLIP, PTDSS1, NR2C2AP, VPS26C, PAK1IP1, HDAC2, SRP72, BLOC1S6, UMPS, LBR, UFL1, CNIH1, CLCN7, CSTF1, MRPL46, STT3B, SLC39A6, BET1, MRPS25, COG2, PRKD3, CC2D1B, ARL6IP1, PTCD3, OAZ1, CRACR2A, SF3A1, PITX1, STMP1, RFT1, LAPTM4A, NABP1, TRAT1, NAGPA, ZC3H14, NGLY1, LETMD1, ESCO1, DCUN1D2, MFN2, RACK1, VPS72, ABCE1, GUF1, HCFC2, FAM3C, MBD6, H3-3B, ABCA7, RPS3A, RPL5, PODXL, ESS2, ITGB1, SLC38A2, ST6GAL1, ATP5MC3, CDR2, IPO8, IBA57, PLPBP, FANCF, ATP6V0C, SURF4, TACO1, CLEC7A, SCAMP1, AKR1B1, CAPN2, KLHDC2, RPUSD4, LHX8, EIF3L, ACTR2, SH3BGRL, CCNL1, DDX18, CD164, STK11IP, ATF4, OSTC, PA2G4, M6PR, DCTN5, TTC14, TMEM168, ERAL1, UXT, RNF10, ATP5PF, LTAP1, HIF1AN, CAPNS1, ZNF706, ZNF800, ARNT, UBE2A, ATP6V0E2, YARS2, ARAF, CDC42, ITGA4, TNFAIP3, RFNG, LITAF, ZNF749, RFK, CYB5D1, RPL24, CFAP68, NUP54, KANSL3, CELF1, ETFDH, MIOS, STX5, ANXA6, RAD9A, E4F1, DDX39B, MANEA, POLR2E, RPL7L1, MAN2A1, MATCAP1, OPA3, USP11, TIMM8A, SERF2, EMC6, CMTM6, CNOT8, SLC39A1, PRKCI, BUD31, FGD4, SPTBN1, EIF4E3, PEBP1, TSN, PEX1, GBA2, AMD1, PITRM1, ARHGEF3, SMAD5, NDUFB5, HTRA2, LAMP1, OTUD6B, CHERP, OSTM1, PANK3, DIAPH1, NOP56, POLR2J, HCCS, SARS2, ELF1, RRAGC, TRAPPC4, GTF2A2, TAF11, ZDBF2, WDR36, UHRF2, C6orf62, SWI5, KCTD10, DGAT2, SEC11C, SSR4, C8orf33, HERPUD1, MRPL45, ATP7A, DDX59, TXNIP, SAT2, LTV1, KLF3, TIMMDC1, LIMK2, ETV3, NFYB, NDUFA8, ZC3H7A, MADD, MRPL49, COPS4, FCMR, YIPF5, CREG1, PAFAH2, ARMCX3, CSNK1D, CABLES1, MAPK1, SDHC, RHBDD2, ZRANB2, C6orf89, EIF1AX, ORMDL1, FAN1, IBTK, OTUD5, ZDHHC4, SSH1, DARS2, GTF3C4, ZNF664, DPAGT1, MRPL44, DCAF1, GNL3, SLC35A4, WDR45, HGSNAT, MGST3, RNF167, EXOSC10, BUD13, SMAD4, MPDU1, GDI2, SNRPE, IFNGR1, BCL2L11, TOPBP1, BCAP29, ENY2, SH3GLB1, PAIP1, BCKDHA, TOMM22, TNPO2, PLSCR3, CD55, FYRD1, LUC7L, IDH3A, POLR1B, RPLP1, ATF5, SMIM7, PRPF38B, NKTR, GLO1, COPZ1, NPC2, VAMP4, CNOT12, GOLT1B, ITGAV, HDHD3, UBE2M, RPL18, SELPLG, TM9SF2, RELA, STRIP1, RAD21, TIMM10, COG1, DPH2, OSTF1, AHCYL1, RFXANK, CDK4, JUND, MGAT5, CCDC93, BTG2, HEXB, NIP7, TOLLIP, RTRAF, SREK1, SECISBP2, TIPARP, TFAP2C, RIC8A, MSMO1, TARS2, IL2RG, SCP2, SC5D, PSME3, MCFD2, TOR1AIP1, C5orf22, BOLA3, RCL1, PIGK, TIMM22, RSRP1, STAT3, IRF1, MFSD1, GOLGA4, ECSIT, EMG1, YIPF1, PTBP1, ATP8A1, PHAF1, KRAS, CLTA, SRP9, DUSP14, NPM3, HSF2, CSF2RB, AGK, NSMCE4A, CTC1, TIMM10B, FBXO9, NUP205, CD2BP2, GYG1, TMEM259, NOP10, COPB1, PDE3B, USP22, SLC9B2, MPC2, MRPS15, BUB1, SLCO4A1, NTMT1, PDRG1, MRE11, TMX2, TRAM1, B4GALT3, TUBGCP2, SNRPC, LAMTOR5, RNF4, SENP7, MRPL54, TMEM123, LUC7L3, TRAPPC14, B2M, ALDH3A2, ARPC3, MTIF2, GOSR2, TMEM209, BCLAF1, NCOR2, NKAPD1, NDUFB2, CDK17, UNKL, PTPRE, CIC, TMEM258, IFNLR1, ACP1, SLC25A3, KRTCAP2, NIT1, NDUFB1, YWHAB, FKBP11, CEBPZ, CDC42SE1, PRPF8, SLC35D1, SNIP1, CD48, DCBLD1, IQSEC1, ZNHIT3, ZBTB40, MON1B, EBNA1BP2, BLZF1, FRMD6, MUS81, COX7C, LSM3, NCBP2, PLPP5, CCAR1, IFT25, MTHFR, APOL1, CTSB, ERH, UBXN1, TOP3A, HYCC1, PPP1R8, COX6C, KHDC4, SEC61A1, TMEM192, NEMP1, BNIP2, KIN, CHURC1-FNTB, RASGEF1B, AACS, WRN, PSMG2, TOMM40L, RNF123, WBP1L, DAD1, RPL4, EMC8, TMEM230, DOK1, AIP, TANK, CDC25B, KPNA4, DSTYK, DDHD1, ACYP2, YKT6, ADCK2, WDR48, TOR4A, PHF12, PON2, TRAP1, CD300A, CEP85, CCDC28A, NCK2, PDP2, ATP5MK, ATP6V0B, SRSF11, ARFGAP2, HIPK2, SMPD4, POMGNT1, CALU, TMEM115, SETD3, YIPF6, KIF21B, PARM1, NCAPD3, RIOK1, SNAP29, STT3A, UBE2J2, COIL, MED24, ACOT9, TARBP2, GLT8D1, MEX3C, TMEM218, MTCH2, IFNAR2, GPR137, PPP6R2, SAR1B, CCL3, RABIF, HEATR1, GOT2, CPSF7, DENND4A, CD28, BCL7B, LZTR1, NDUFB9, ZMIZ2, TOP3B, ARHGDIB, ISG20L2, UQCR10, CES2, RELT, GORAB, RPS6KB2, CWF19L1, C19orf53, ITFG2, SNW1, GSTO1, CCDC25, MRPS14, IDH3G, TIAL1, BLMH, SERINC1, RABGGTB, VAMP3, ZC3H13, CAP1, MAP3K2, GTF2E1, VPS29, MERTK, QTRT1, MCOLN1, SUGP2, SYPL1, NDUFA6, SETD7, EEA1, ZBTB33, SNX6, DGAT1, CORO1B, TEX261, CEND1, PPCDC, MINDY1, KDSR, AP5S1, TMEM205, MANBAL, TOR1B, NDUFA10, MAPK1IP1L, GLB1, SRPRB, MBOAT1, NOPCHAP1, CEP192, PSMG3, POLDIP3, RAB11FIP1, SH3BP5L, GBA1, TASL, NBN, ZFP36L2, DCPH1, ARAP1, MYSM1, RNF14, AP1S3, DNASE2, GLYCTK, BTN2A2, TRIP10, SEC63, TMEM41B, RPL10, N4BP1, RNF114, RAB11FIP5, MARCKSL1, IFI16, TMUB2, C1D, SNX14, CMBL, TGFA, WTAP, GSPT2, LSM6, TSC22D3, CYTH2, MRPS11, ING3, BYSL, DDX55, ADSL, MAFK, KAT5, NSF, THUMPD1, CALR, OSGEP, COMMD2, FLI1, TMBIM4, MRPS17, TNFAIP8, TARDBP, RNASEH1, MTRR, RBM18, RDH13, PGK1, INPP5K, HLA-B, ENPP4, CEP76, IST1, NLE1, CYB561D2, ASNSD1, NDUFA7, TMEM87B, POGLUT1, RP2, UFM1, MPLKIP, IRF2BPL, COX7B, CLPX, SS18L2, ATG3, CTU2, SEC61B, NEDD1, RPL3, AP2M1, SEL1L, UFSP2, SRPRA, BRMS1, NRBP1, SYT11, LIG4, RMC1, PSMG1, RAC1, ZNF3, KPNA2, ATN1, GPKOW, ULK1, BTG3, DNPEP, PRPF3, GPR107, MID1IP1, NDUFS5, ACTR3, SRRM2, RICTOR, USF1, BTF3L4, RPA2, P2RX4, RPN1, POP5, NBR1, UQCRFS1, CD46, XRCC6, ZC3H11A, CDC34, GABARAPL2, CYCS, FOXP1, RFC1, YTHDF1, NDUFAB1, UGGT2, DDX42, PPP2R5C, RPL22, DEGS1, PATJ, SMG9, POLR2G, NDUFS2, VPS35, MAML1, SPCS1, ATP5F1B, UGGT1, C1GALT1C1, UBR5, DCTD, RBM26, NUDT21, MRPL32, TMEM106B, TPP2, HM13, VPS4A, TP53INP1, HDAC3, SP1, PRPF19, PDZD11, ZBTB11, SEC61G, TBCC, PPP3CB, NUP153, KANSL2, EML3, INTS15, KYAT3, PTPA, MTUS1, RC3H2, SF3B4, ELAC2, IZUMO4, COX7A2, TMED2, PHTF2, SMG5, POLR3E, CYLD, ACBD5, TMEM101, ADRB2, MAT2B, MRPS21, EMP3, FH, CD2AP, SSR1, ATP13A3, RRP8, FSAF1, GLMP, RAMAC, MCRS1, TMEM107, ERMP1, CGGBP1, RMP64, EXOSC3, CKS1B, EMC3, PSAP, RESF1, NDUFA9, DAZAP2, TMEM59, RSPRY1, MRPL39, PDCD10, LTA4H, EEIG1, CCDC32, TOMM20, MRPL57, GART, FAM168B, OARD1, TSEN34, ENOPH1, RMDN3, SLC39A14, PHF3, CALM1, YIPF3, TMED4, SIK1, GHITM, LSM5, TASOR2, WDR18, ARFGAP3, ASAH1, TTC21B, WDR82, VPS33A, ST3GAL2, CCDC127
